Paper: PMC13653196
Gene lists read by software from the paper's tables and supplementary files (Rummagene). Names were converted to human gene symbols, whatever the organism studied; row order is not kept.

Column: v1.xml-Table_1-Gene
Genes (7): CALM2, SCN5A, CALM3, KCNQ1, CALM1, TRDN, KCNH2
